Source: Rummagene, which extracts columns of genes from supplementary tables. Genes are given as human symbols even where the study used another organism, and not in the table's order.

Genes (12): CPT1A, DGAT1, ELOVL2, ELOVL5, FADS1, FADS2, FASN, INSR, PPARA, RPS9, SCD, SDHA
Column: 1746-6148-10-65.nxml--Gene_symbol
Caption: optimally designed to cover exon–exon junctions to account for alternative splicing when possible (Table **5**)  Specifications of oligonucleotides used for RT-qPCR 1-3CPT1ADGAT1ELOVL2ELOVL5FADS1FADS2FASNINSRPPARASCDSREBF1cRPS93SDHA3

Paper: PMC3995699
